Gene lists read by software from the paper's tables and supplementary files (Rummagene). Names were converted to human gene symbols, whatever the organism studied; row order is not kept.

Genes (1644): CIB1 POLR2B HIBADH PPP2R5D POLE GPD2 PABPC1 WNT3 SAR1B CD2BP2 FAM107A EIF3G ATP5F1D CDC25B ACTR6 CAD NUP153 NEBL CHURC1-FNTB RAD51 ITPR3 DBNL TRAF6 PPP1R3C GNPAT SORD PFKP NDUFA9 UPF3B RASA1 POLR2A RFC2 TSC1 ITCH RAD51C RPIA NTAN1 GIPC1 CACNB1 LDB3 H1-0 SCAMP3 SFRP2 FKBP8 CDK9 ELL PPM1D SNRPB DTNBP1 DYM RABAC1 NLGN3 BLOC1S2 AGXT2 SLC40A1 PAX9 PRPS1 BET1 FOXO1 NCF2 SYP PFN4 FGG SEC23A PSMC3 PKD2 KIAA0319 RAB35 RBKS EEF1A1 GRWD1 WIPF1 IKBKB CCNC AP1B1 BLOC1S6 BCL2L1 PPA1 COP1 PYGM RIBC2 DHCR24 UPB1 NONO RPS11 RECQL5 RHEB ALPL AFDN RAB3A GPX7 GOT1 TBCB SYK SLC27A2 DHX37 MET POLR2I GTF2H3 ATP5PD CACNA1A NOL6 DLX2 POLR1A SIX1 DNAJC25 IGBP1 EIF2B4 PTPN1 KHDRBS1 GSS NF1 ACOT13 RUVBL1 GARS1 SEC63 SRCAP SLC8A3 YEATS4 MTA2 BYSL SMARCD1 KLC1 NPM1 NOG BRCA1 OAT SELPLG CASP8 GTF2H1 ACTN2 ASS1 ATP5F1C DHH TNFRSF1A NAAA POLR3K DAPK3 ATRNL1 COMP DAB1 TAF5 UBE2K PEX10 VAPB TRAP1 ALDH2 PLPP1 PRKAR2A EIF3K MED16 PRKX ALDH18A1 TRIP6 NAF1 CCNB1IP1 SH3GL2 FBXW11 NELFB FSHR SSBP2 GSK3B TAF1B SNRNP200 TLE1 MAP3K1 CHIC2 AXL GNS DCAF13 KAT8 TERT WDR43 PTS DBT PDE8A PPP6C ATP5F1B DNM1L MOS CREB1 CD36 EIF1AX LRPAP1 NEB SIPA1L1 ERCC1 AMT FHL2 PCDH12 PIK3R5 MAPK1 CDK4 CDH1 ADCY7 CD2AP PTH2R ADRB2 RPA1 NUP42 BBS7 PHYH NUP54 MYH9 PSMD9 OPA1 ATF4 PAX6 TCEA1 GAMT TXK HYOU1 PMS1 TAF13 BBS5 EIF5 MED8 SQSTM1 UTP18 NOP14 EXOC5 CLCN5 TIMM13 SMAD5 PIK3C2A TGFA CAMKK1 CENPA ASPA MED22 PXN TRIB1 HIF1AN NFYA SMPD1 MED31 RPA3 PLCG1 SYN1 PPP2CA SHMT2 ATF2 NUB1 LRP8 PGM2 PRPF40B RALBP1 RASA2 DPP6 ATP5PF PGAP1 ILK GMPPB SLC2A3 ODC1 RRP9 GLI2 CRTAP EXT1 ARHGAP5 ELMOD2 GMPPA RPS24 FADD PRIM1 BCKDHB LRSAM1 TBL1Y IRS1 LMNA PTGES2 CACNA1S NUMB RABGGTA IFT38 PI4KB ARHGAP1 POLR2J CHM USP7 ATP5MG POLR2D RNMT MSH6 NUP214 DAG1 PEX12 POLB ADAM10 TFCP2 RPL4 LGALS4 MBD4 PIGM CELSR1 SMAD4 LBP HGD RPL18 KPNA1 BAG4 JAG1 SKP2 AASDHPPT RNF25 SEH1L FEZ1 FSCN1 NTNG2 LDHD EIF2B5 TJP1 RAD23B TOMM20 UBE2N EPC1 RGS13 RBBP4 DDX24 SNAPC3 GAD1 EIF3D KIF2A MED30 MIB1 MAPK8 NUP160 UROS POLR1D WNT9A LUC7L3 GTF2A1 MCEE TAF11 EXO1 WDR3 PATL1 MARK4 REV1 ZFYVE9 POLR2H CSNK1A1 LIN54 ATP5PB MGAT4A MTRF1L BRIP1 RPS4X SUPT16H SIAH1 VIM ABL2 ADCY10 KHK PPP3CC HSPA5 SLC7A1 WDR36 ALDH6A1 SLC25A15 PDE6D NMRK2 MRPL42 BRF1 POLR2F RAC2 GMNN SDHAF2 CXCR1 TGFB2 GFM1 PIAS1 ARPC1B MTSS1 RPS3A CCNH SPRED1 TAF6 LSM1 GABPB1 ITGB1 VAV2 ABCD1 AK6 GUCY1B1 UMPS PKD1 EPB41 DNMT1 RPS23 NELFA ITGA2 IFNAR1 NUP155 ATP5MC1 MYO1E CDIPT CIT HAND1 KANK2 SNRPA1 ERAP1 ARFIP2 CA2 WDR6 BCAR1 PDHX DGKB NELFCD CCDC33 AXIN1 SDHB MAFF TBC1D9 MED17 RTN4 MPHOSPH10 PLCB2 RNF4 ARID1B GALE FEN1 BCLAF1 CYP2D6 MYO5A VKORC1 PRPSAP1 AGL NCBP1 CLTB GLUD1 PSAT1 MKS1 ETFA COX5B PGGT1B SUCLG1 RPS9 IDS LRP1 UBOX5 CDYL RBBP5 UTP4 TLR2 GABRB1 HPD SLC25A4 PPAT ARHGEF4 DCT PTEN DVL2 TBX2 APTX ANP32B AAAS SAE1 MYBBP1A SMO SDHA CCS RERE GAS7 DNAJB1 GCDH HNRNPU TM2D1 ETS1 PLIN2 PSMA1 RPS5 ELP4 RAPSN MIOX SHMT1 DDX31 AGXT RXRA HSP90B1 TPR UTP15 NUP35 PMS2 TAT TOP1 ALDH1L1 ATN1 PMM2 LDB1 PHKA2 DDX20 GRK2 ABHD14B EXTL3 HCRTR1 SHC3 DLD AMY1B TUBA1B ADH5 GUSB PTK2 PRPF6 RPS6KA3 TNPO1 RANBP2 LIG1 DPM1 FECH KAT2B TBX19 GTF2E2 NGDN RELN SNAPIN CBFB MED27 ADCY9 PLCG2 MGLL SAP30 DARS1 DNALI1 CCDC91 RPS14 MAN2A1 PCK1 CYBB RPS12 MEOX1 POLA2 NCAM2 PHKB NLRP2 SNRPD1 PACSIN1 RAPGEF4 RPS7 AP1M1 PTPRM HPS1 TOR1A TOMM70 SAMD4B MDM2 DLGAP4 TIMM9 MPI PML LAMA5 MRGBP PEX19 CDC42BPA PITX2 SMURF2 DICER1 TBC1D10A SHB ASNS CTTN TARBP2 RPS27A SAP18 ALG12 RAD50 XYLB PCCB PPP2R5A GSTZ1 RPS21 RBM39 PNP GSR SLC35E1 APH1A ACADL DAO CYP11B1 SH3BP1 STT3A TP53I3 SMC1A GPT NPR2 PIGN LIN7A ALG5 UNG CYP3A43 NCOA7 CLK2 GUCY1A2 ACOT9 TSC2 LMO7 RAF1 NOP58 E2F1 FTH1 ABHD14A-ACY1 ITGB1BP1 DDX39A IGSF21 SRF XRCC1 NUCLEOLIN RAD18 EWSR1 PRKACA DRD2 PIGK SND1 NCS1 PTPN11 CDC6 PDK2 GMPR2 CCNB1 XAB2 EXT2 FLNB CARM1 NUP107 CSK PDHB SYMPK SVIL DGKZ SSR4 PTCH1 GRIA2 MED24 SREBF2 TCERG1 RIMBP2 TIMM8A ARNT SRC RBBP6 ORC1 MTMR6 NKIRAS1 DOLPP1 PDE9A PTGS2 NUCB2 MYL12A EGFR NUP37 UBAP2L PPT1 RC3H2 TMPO NUP210 UTP20 POLR2L CDKN1C MAPKAPK2 GALNT2 VPS72 PRDX4 ATP5F1A RAP2A HIP1 GORASP2 MPDU1 NSUN4 POLD3 CSNK2A1 RAB27A ABAT PARP1 NUP85 BAP1 PEX14 CYC1 UBA1 G6PD JAK2 AHR NDEL1 NUP58 NDUFS4 PIPOX ERCC8 MYO6 RCL1 PSEN1 IMMT ADK EIF3A MRPL34 PIGF PRKAR1B CTBP1 TBP ALAD MYLK NUP50 MTBP XPA UNC119B RRAS2 SRSF3 MED25 MTHFR WDR1 LIN9 BMP7 HGF BCL7A ADHFE1 MCFD2 MVK MYO7A CNTN1 TNNC1 UGDH HSP90AA1 CHD8 SUPT5H POU2F1 TARDBP GRB2 CP SCLY ALDH7A1 CTDP1 MLH1 CTPS2 C1QBP JPH1 DENND10 RFC1 ID2 AKT1 JUN ALDH9A1 NFX1 CASP2 ENDOG TAF4 NMT1 GART PNKP PLCD4 EIF3J CLPB PSPH ADA GPAA1 ELAC2 STK11 SNCAIP SYNJ2 TRIP10 RNF19A GMDS B4GALT1 HUWE1 EIF4G1 GGT7 GALNT1 RECQL CRB1 RPS2 PTPN4 SNX17 THBS1 GPC5 STAT5A PEBP1 CPOX MAML1 EIF2B3 PAK5 PAH ELP3 RAE1 FN1 MAP3K3 PRKCA DUSP4 OCRL MED18 EIF3I SC5D HBZ RPS15A CDH5 ACYP1 ZC3H7A PURA PMVK ERCC5 MOB1B DST TGFBRAP1 POLR3B CYP4F11 MTOR ARAP3 MSC KCNJ2 RPS8 SLC25A19 TMBIM6 B4GALT7 MED1 SPI1 TAF1 ATP7B NFKBIA EIF3C POLR3A AADAT SELL EIF4B MED21 CYCS SERPINB2 HLCS RGR HSPA8 ZDHHC3 PYCR1 PDCD10 MSX1 NCBP2 TNK2 EIF3B NME1-NME2 KPNA2 PRPF4 POLR3C STK24 CALM2 DNAJC5 ENO3 PPP2R1A POLR3F SMARCE1 DYRK2 PRKCI HIF1A HSPH1 DRC4 TP53BP2 DLAT NHERF1 MID1 KCNMA1 DNM1 UGCG DOK5 MAPRE3 IGF1R CYBA CNOT4 FER HSD17B12 HSPA9 ARG2 PARD3 CSDE1 LTA4H GBA2 NDUFS7 MED29 HEXB SKP1 GRN KDM5A MED28 KMT2A CALU MCOLN1 GSN NDUFV1 SIN3A PIK3CB EXOC8 LRP5 IMP3 NUP93 RELA BSCL2 BAIAP3 CLIP1 CAPN3 IDUA HSD17B4 CTRB1 PIK3CG CMSS1 FBN2 ITGB4 SEC61G SETD2 GNRHR AIFM3 CDK1 SEC62 PTBP1 MAX AGPAT4 PMP22 STK4 GAA PAX3 NCSTN NEDD4 ELOB PDZK1 GTF2F1 POLD1 SETDB1 HAAO COL9A2 SEM1 NT5C3A ATP5ME HDAC3 PPIF XDH PRMT1 PCBD1 SOS2 PPM1A SPDYA ACSS2 NDUFA12 POLH SH2B3 COG6 SAV1 PEX3 AFF4 TSFM SPG21 CANX PEX2 ACOT12 MORF4L1 SOCS2 CTNNA1 WNT2 RASL11B ASCC2 PC C11orf58 XPC PRPF3 GNL2 ACSS1 SCO1 SUFU CRYAB EIF3F PLCB4 ANGPTL1 DNAJA1 GATA3 WBP11 DKC1 YY1 F11R BCAT1 SMAD3 MRAS BLOC1S5 ATP2A2 HMGCR MAP2K1 PLD2 KRIT1 TFAP2A CALR PIGO NUDT9 ACTL6A MRPL4 FANCD2 XRCC6 POM121 PTPRF GMPS LDLR AMPH ELP2 LAMB1 KYNU PRKCD GTF2B FGGY ENAH ERCC2 GALNT15 UBR5 POLR2E MED20 DPAGT1 AVPR2 PHGDH TGM2 ALKBH8 EIF2S2 UBTF MRE11 IMP4 RPSA EDC3 TK1 SERINC3 NEUROD1 NAE1 ZDHHC17 RAB11A ADSS2 ELP1 CYP1A1 ERCC3 HDAC1 HNRNPAB NCOR1 AK2 DNAJA3 NOL10 AURKA WNT7A QPRT SMARCA2 CYP1B1 EPS15 KIF21A LONP1 PNRC2 MINPP1 FMR1 WHRN MAT1A FLT1 AMFR AKAP13 FGF14 PGD CNGA1 RPS16 NRXN3 CDK5R1 NDRG1 RBL1 NIN MCM7 DDC PIGU RAD9A GP2 FGF22 DLL4 GNB1 HOXA1 EIF2S1 MEN1 FNTA NID1 GNPDA1 ALG6 XYLT2 ADORA1 CABLES1 ERLIN1 BBS2 SDS CUL9 ZBTB16 SARDH RCC2 EIF4E TCF3 GSTM1 ANTXR2 PDCD6IP ARID2 FGF21 MTMR9 EIF3H NBN CACNA1G FCER2 ELOC ATR SUCLA2 NUP188 RNF2 RPS3 TMED2 PDHA1 P4HB DMD ACHE PAK1 ARL3 CEBPZ MED4 ATP6V0B KANSL3 ARHGEF6 PHF20 PIK3R2 LEFTY2 ALDH3A2 GORAB PIP5K1B UBQLN1 PIK3R4 PHOSPHO1 FUT8 CHIT1 TPM2 RFC3 GALNT10 MLF2 FGD1 ABCD3 PKM ERCC4 MED6 CDC40 HNRNPK IRAK4 RPS15 PPOX TSG101 ING4 SLC1A2 LAMTOR3 RPS25 USP33 PQBP1 BACE2 MAGI1 GPAM TMSB4Y SARS2 BCL9 UTP11 BCAP31 TENT5A GOT2 OGDH TGFBR1 CORO1B MYB XRCC4 SYNGAP1 NAT10 RXFP2 ACTR10 CRK CASP3 MTFMT CBR1 NEXN AP2M1 UBE2I GABARAP CAV1 TFDP1 SARS1 PSMC5 FRS2 MYL3 MTMR1 AKR1B10 PRDX6 KRR1 CYLD TIPRL F13A1 SLC1A1 ZMYM2 PEX16 PRKAA1 ANK2 HSPB1 HNF4A GPR84 LIPA LDHB FYB1 FZD4 IVD TPO SAFB2 POLR2G PDE3B DIAPH3 NDUFV2 CHKB CS SMARCB1 PGM1 UBE3A RPL11 AK3 CEP76 MRPL3 RUNX2 FAU PIKFYVE STXBP1 DAZAP2 EPHB2 PANK1 PSME3 PLRG1 RNF31 EIF2B1 STX1A GNAI1 RNGTT ALG9 AGPS C3 KIF3B KARS1 BRAP IQGAP1 POLDIP3 BHMT EIF2S3 TRAF7 HNRNPH2 SHBG MAP2 SMAP1 RAN BACH1 B3GALT6 MAPK8IP1 INPP5E GAPDH VHL HEATR1 RPN2 ACP1 POLR2C HIPK2 SWAP70 EIF2B2 NUP43 PHAF1 KANSL1 FURIN CZIB PDLIM1 EFNB1 CAT HOXC8 PEX1 CCNT2 FBP2 CYP7B1 CCNA1 MICALL1 TAF1A HGS FH F8 HTT AHCY ADCY5 VBP1 MLXIPL RAB5A EIF2AK3 SNW1 MYD88 POLD2 EPS8 SMAD7 BMP4 GTF2E1 SSRP1 EFNA5 RGS2 MARS1 GPX4 THNSL2 AP2A2 SPTAN1 NUP133 LEF1 TP73 HADHB RHOA PPP1R12A ASH2L COQ5 BAX HPGDS PTPN12 GTF2H2 CTH SOX8 NOS3 GALNT7 DMAP1 CBL POLA1 PBK USH1G RSL1D1 SFRP1 GLIS3 MED7 PLAUR WRN PDCD11 TEP1 BLOC1S1 GRB10 APEX1 GCC2 FGFR2 SDHC ABI2 RAB6B LSM6 DDX50 SYCP3 LIMK1 CCND1 DDB1 DYRK1B ING3 TGFBR2 PEX13 ARPC5 MYLK2 ARRB1 ACO2 NT5E GTF2A2 RYBP HMGB1 RRN3 NFKB1 ATIC AADAC TOP2A DNAJB11 MPDZ IDH3B SUV39H1 SUCLG2 AASS ARID4B HSPD1 CANT1 TNNT3 ACADVL RPS26 DPYD TADA3 DGKD TRAIP PAFAH1B2 ALG8 MED12 CASP6 MAP2K4 IDH3G MAP3K10 ENKUR EDA SHKBP1 ALDH3A1 RPS20 ACTG2 DHX9 PLK1 SMC3 XRCC5 PRKAB1 IDH3A DNA2 ETFB ZIC2 RPS13 MLH3 GNA11 ATP5F1E CREBBP RFC4 TRIP13 NFE2L1 PDIA4 YWHAE SLC25A21 ACP5 PRPF19 RCCD1 DOCK1 CHRNA7 CSNK1D GTF2F2 NOTCH2 FEM1B GALK1 RAB43 ELOA BCR MNAT1 ACVR2A MYC RPS6KB1 MED14 HNRNPM RUVBL2 PPP2R2C PSTPIP1 SH3GLB1 RPA2 GPSM2 UBR1 COL1A1 DDX5 PIGS CAMK2B RALGDS EXOC7 HACD1 BIRC5 CASR HOXA11 IMPDH1 PDE5A GNG3 ADGRL1 TACC2 MAOB WWTR1 SOD1 LIG4 PPP4R3A NR5A1 HTRA1 PDGFRB YBX1 SPART PTPRB EIF3E GBA1 RIPK1 FBXL2 HMOX1 GNAS MFN2 ALG1 PIGT PDPK1 KCNQ1 MAP3K7 C1S CDK7 PEX11B DES RPS6 MMADHC NTM RDX RPS27 DPEP1 RASGRP2 MEAF6 MTR FRK ACAT1 SNRNP70 RPL10 GPD1 PPP1CA NXF1 PARD6B CAMK1 CRAT EYA2 TIMM10 NUP88 ALDOB SMARCC2 GEMIN2 QDPR MED13 CLCN7 DDHD1 CBS VEGFC PDE10A PIK3C3 FBL ZFP36L1 GRIP1 POLR3H APBA1 FTSJ1 WNT10A FANCL FGF20 DTYMK ATP6V1B2 PLSCR1 PRSS3 PGM3 NUFIP1 APC NPHP3 NSF SP1 SET MRPL27 EIF4H CHEK2 BAG1 EAF1 NT5C2 GRK5 PRKAG2 PALS1 MGAT2 UBE2B TBL3 TAB1 SIRT1 WBP2 LRP6 NOTCH3 DLG4 PCCA GK2 PAFAH1B1 TP53INP1 PFKFB4 CTNNB1 BANF1 RFC5 NDUFS8 CNGB3 ASF1B PGAM2 CRADD GGCX ERC1 FTCD TRIM2 EIF5A AIPL1 RPL23A FAF1 SIRT2 RMND5B DGKQ SPRY2 EIF4A1 E2F5 RMDN3 MINK1 IL1R1 HNRNPA1 ESF1 ADRA2A OLFM3 TMOD1 CHCHD3 ATG13 WNT5B DCK YTHDC1 ALOX5 GLS UBXN1 TRAF5 POLR1C OGG1 CKM GCAT FLII DYNC1H1 MAPK14 GATM AHCYL2 LAMP2 PLA2G4A VIPAS39 FAH MYLIP NFASC NCK1 TOPORS SAMHD1 PEX5 ACTB USE1 NOP56 SAMD3 PDE4A MYH6 SI ACAA2 GGT1 RNF144B SNRPD3 HDAC11 JMJD4 BIRC2 TYMS MYOD1 PDE1A CASK CHEK1 NHP2 VPS33B RPS19 SCMH1 MSH2 LAMC1 KAT5 ARHGDIB DLST MYOC NT5C1B ADAR PPARGC1A POLR1B POLR1H PHKG2 STRAP PICK1 NIPSNAP2 CUL2 PITRM1
Column: mmc3.xlsx-5_KH_gene_filtered-Human_gene
Caption: Supplementary material

Genes (1647): TPR PRKCA ENO3 SH3GLB1 SSRP1 TBC1D10A PSME3 UBR5 SELL ZFYVE9 POLH CDK7 DPP6 UHRF1 SYCP3 KRIT1 LDHB PIGF TCERG1 RASL11B NUP133 STK24 GAA RABAC1 COP1 ATP5PD BCAT1 CCS CASP6 UMPS RAPGEF4 TAF1B DNM1L POLR3B GTF2A1 SCAMP3 PIGM RNGTT RPS3 SERINC3 TAF4 TK1 PPP1CA RMDN3 GNAI1 RFC1 GMNN DDX20 MAX PYCR1 IGSF21 TP53BP2 UBE2I FOXO1 ADCY5 NUP153 CBL PIK3R2 CCNH RPL11 LIG4 GTF2H1 ALG9 TAF1 CBS FAU LIG1 CCDC91 SLC7A1 OAT PRPF4 TAF6 CDKN1C AMPH RAP2A MED25 GMPPA PARD6B CYCS SAFB2 TIMM10 PTPN4 PMVK GPX7 RBL1 PDHA1 TSC2 NUCB2 TARDBP GALNT2 PDZK1 HYOU1 SUCLG1 GAMT TAF5 STAT5A HNRNPK AGL IMP3 PC HTT HIP1 RNF4 ARHGAP1 PHKA2 ARHGEF4 FANCL BACE2 PGM1 RPS5 AGPS CD2AP DAZAP2 TBL3 TUBA1B WDR6 MINK1 DNAJA1 PDE3B PATL1 MYH6 HNRNPH2 PMP22 PPP6C TSG101 TXNDC5 POLD3 RPS6KA3 EIF2S3 DDX5 NUDT9 ATF4 BBS2 HDAC1 PTPN12 BLOC1S1 ADA OCRL CYP7B1 CACNA1S NUFIP1 NUP88 GRB2 PPP2R2C KARS1 PPP2R5A FANCD2 FTCD GRIA2 VAPB ELP1 EIF4H PDE4A PEX5 DNA2 IMP4 FEM1B FRK MAPK8IP1 CAV1 ALPL PANK1 RECQL5 MED13 PIP5K1B MICALL1 GCDH IGBP1 PLCD4 GLS GNB1 PRDX4 RPA2 SND1 PRIM1 LGALS4 LAMTOR3 NAAA POLR1A ACTR10 PIGN XRCC4 HACD1 IKBKB CDYL PRMT1 MYC CACNA1A MRPL4 CDC40 EXO1 CTRB1 XYLT2 SIRT1 ELAC2 TBL1Y ATR MCFD2 F8 PPP4R3A NUP155 THBS1 ACADVL MRPL3 ALG1 DGKB ACYP1 UBXN1 ENAH FLT1 SYP RPS8 DYNC1H1 SEH1L SLC40A1 AMFR UBOX5 PGGT1B SNW1 NPR2 FKBP8 SLC2A3 SLC8A3 H1-0 CTNNB1 GTF2E1 SAV1 HSPD1 TP53INP1 NRXN3 MGLL BACC1 NLRP2 RAB11A FAH EPC1 UPF3B PHAF1 WDR36 MAP3K10 SARS2 EIF4G1 ABCD3 MRPL34 BRAP AKT1 WNT10A SLC1A2 RC3H2 RGS13 NDUFS7 GSTZ1 RBKS PSMA1 GAD1 MAPK1 RPN2 TYMS CANX MSX1 SNRPA1 GMDS ATN1 DOK5 RXFP2 PIGU IMPDH1 NEUROD1 ACAA2 NDEL1 PACSIN1 DDHD1 ERC1 ELP4 CSNK1A1 NOTCH3 DHH FADD RAD51 SMURF2 HNRNPAB BBS5 PPT1 ID2 POLD1 DAO VAV2 ADHFE1 RPIA GORASP2 LIN7A DCT GPC5 PDK2 SUPT16H NUP54 RPS9 POLR2I SPRED1 NDRG1 ITCH TMED2 RIMBP2 GCAT SMC1A ADSS2 SPI1 SMAD7 GABPB1 BMP7 RBBP6 IL1R1 CBFB ASH2L DHX37 ABI2 SYN1 AASDHPPT MID1 CDH5 ALG6 HSPH1 ACY1 C3 CENPA ACOT13 AVPR2 TNNC1 NUP160 ARNT EXOC8 EIF3F MTRF1L DDX31 CNOT4 YBX1 CSDE1 SKP1 PIK3CB ARID1B PLCB4 COL9A2 ALDH9A1 MYO1E DPAGT1 EIF2S2 MLF2 GTF2F1 LBP ACTB ACP5 SLC25A21 PKD1 ZMYM2 TMSB4Y CLPB ADRA2A ATP5F1C NCOR1 PSMD9 HEATR1 DLST PDHB USH1G EXOC7 TNFRSF1A PLCG1 GATM MAPK8 PAFAH1B1 HIBADH SHMT2 SET NSF ODC1 SKP2 C1QBP SMARCA2 PRKCD IFT38 TRAF7 PNRC2 PAX6 ALDH6A1 RPS4X SLC25A15 CMSS1 E2F1 HPS1 HAAO MFN2 PDPK1 RPS16 SMAD5 APEX1 ANGPTL1 PPA1 ARFIP2 FGD1 SEC62 H2AC18 DHX9 FBL FUT8 IRS1 MTR AXL RPL10 LEF1 RRAS2 AADAT GATA3 MBD4 RAN EXTL3 B3GALT6 CIB1 CLCN5 DRD2 CYP3A43 SMPD1 CHM PPARGC1A SAMD3 TGFBR1 DDR1 SNRPB MYH9 TOPORS NFKB1 FSHR LIMK1 ATP5F1D HAND1 RPS15 ARID2 MLH3 MED22 POLR2B VPS33B FCER2 RAD9A AK3 MCEE CRADD PIK3C3 WRN NOS3 AFDN H2BC9 POLR2H MTHFR MRPL27 DYM MED7 POLR3K FURIN MED6 SLC35E1 GRK5 SHKBP1 EIF3E HBZ PTGS2 NOL10 MED4 PEX12 DPEP1 GSK3B BLOC1S6 PTPRM NUP188 PDGFRB TNNT3 SMARCD1 B4GALT7 FBXW11 DICER1 RTN4 ARRB1 MGAT4A CNTN1 MEAF6 FGF21 SDHB CHRNA7 SRC AGXT NCS1 RMND5B RAD18 FGGY PEX14 DMAP1 ADORA1 IDUA ADAR PYGM DMD MIB1 ARPC1B TOMM20 LRSAM1 HMGCR ELP3 SOS2 SUCLG2 REV1 PPIF RYBP MOB1B MIOX RDX MYD88 MED8 STT3A ATP7B SFRP1 LDLR PAH DGKZ PCCA NEBL NID1 HADHB CASP3 SLC1A1 RPS6 PDCD6IP CTH DDX52 RAF1 JUN MED18 AHCY NSUN4 GABARAP AIFM3 BCL9 CYP2D6 GFM1 CASK LAMP2 HNF1B POM121 USP33 SOD2 NT5C1B EDA CNGA1 CRTAP RPS3A GTF2H2 POLR2G ARHGDIB ALDH1L1 PBK HNRNPM MYO5A SCLY RUNX2 ITGB4 PSMC3 BOP1 RPA1 FNTA GSTM1 PEX10 PPOX EDC3 KANSL1 ATP5ME ZDHHC3 ERCC2 BCLAF1 TRAF6 RAB6B MAPK14 TPM2 UBE2N FMR1 INPP5E SOD1 PRSS3 XDH PRKAG2 BSCL2 MYB RAD50 DOCK1 ETFA TERT RPS15A HMGB1 UBAP2L HPD RELN AHCYL2 FZD4 SNX17 NCOA7 POU2F1 IDH3G WWTR1 EIF3D PTH2R DES DAG1 ACHE MED29 EIF3J FYB1 ACTL6A JMJD4 ARID4B FH ACACA ABCD1 PARD3 TRAP1 ATIC EIF3H KIAA0319 AGXT2 SRXN1 EIF3K LSM6 PAK5 IVD HSD17B12 KRR1 UBE3A TOP1 PCCB SMAP1 RNF2 PRPF40B KHK ALDH3A1 EIF2AK3 MOS MGAT2 SHB ABHD14B LIN54 SSR4 RPS23 DLL4 HSP90B1 LIN9 DBNL ENKUR EIF4A1 SYNGAP1 TM2D1 C1S KAT5 FEZ1 F13A1 PIGK G6PD RASA1 BAP1 NMRK2 AFF4 RALBP1 SNRNP200 PNKP HOXA11 IMMT BCAR1 GP2 GALNT10 CHEK2 SPDYA AAAS XRCC5 NTNG2 EIF2B1 DYRK2 MARK4 SYNJ2 DPM1 EPS8 EIF4B YTHDC1 RPS26 GMPS LMNA PAK1 EIF3G CSNK2A1 TFCP2 GALE IKBKE RANBP2 POLR2D ELP2 DDX24 RIBC2 CLIP1 HEXB UTP20 DNAJB1 BAG1 SRF SHBG RCL1 DTYMK ANTXR2 ALKBH8 CAMKK1 NELFB SNCAIP NDUFV1 NOP14 PGAP1 SNAPC3 UTP4 PAX3 BIRC5 DTNBP1 TRAIP CASP2 DAB1 VIM MYO7A SNRNP70 LDB3 TAT AADAC IFNAR1 GPSM2 SDHAF2 KLC1 DKC1 CRAT AASS CUL2 MSC ATP5MG WDR43 ADK SMAD4 CDC6 PRPF6 IRAK4 DVL2 TBX2 ATF2 LTA4H PIGW GGT7 CABLES1 FSCN1 PEX11B DBT TIMM8A SMC3 STK11 SORD NAT10 GABRB1 PRKAB1 PTS HLCS XYLB RPS14 UBTF MRE11 RAD23B TGFBR2 DDC PLD2 CTDP1 MLLT6 PGM2 PI4KB HGD LONP1 NLGN3 GALNT1 MAT1A PFKFB4 RAPSN BRIP1 ZBTB16 CDC42BPA LSM1 ELOC TOMM70 ACTG2 MET KCNJ2 ACOT12 RPS24 UNC119B FBXL2 CTTN UROS ATP5F1B PIK3R5 ANK2 GRIP1 HSD17B4 DNMT1 GGCX CALU AKR1B10 CAMK1 TBX19 TARBP2 NTAN1 MED27 ERAP1 GRK2 MED24 MSH6 POLR2C GOT2 SNRPD1 GPD2 NCBP1 RALGDS MTMR9 HMOX1 RCC2 ELOB ZC3H7A TGM2 GGT1 TOP2A HNRNPU GNG3 DCAF13 NXF1 CHEK1 POLR2E ELMOD2 NDUFS4 ACTR6 ATP2A2 NCBP2 CELSR1 POLA2 GRN PRKX APH1A PSEN1 TIMM13 CPOX CASP8 E2F5 NFX1 CANT1 MPI AHR ATP6V0B HSPA8 TMOD1 EPB41 NPM1 KAT8 KANSL3 HNRNPA1 NUP43 ALOX5 PDE9A SETD2 FEN1 GNS DLG4 LIPA UBE2B EXOC5 ACSS2 CCNA1 SUCLA2 IDS EIF4E ADRB2 GMPR2 NBN MCOLN1 KPNA2 TOR1A POLB DLGAP4 PTCH1 CCNB1IP1 NUP214 PDLIM1 DPYD ENDOG DLD GTF2B RAB5A RPS12 POLA1 BCAP31 CAMK2B IGF1R PCK1 SCO1 RNF19A TGFB2 TIMM9 POLR3H PEBP1 SNAPIN WBP2 NFYA GNA11 SH3BP1 MMADHC NFE2L1 BCKDHB POLR3C PALS1 TRIP13 ILK ASF1B MYBBP1A PIK3R4 ALG12 ESF1 ERCC1 RPS21 TRIP10 CLK2 CBR1 PDE6D MEOX1 STX1A NAF1 SAMD4B PRKAR2A PCBD1 PABPC1 NDUFS8 PPP2R5D RIPK1 UTP18 PRPS1 CAPN3 EXT2 CYLD MCM7 POLR2F NUMB ATP5F1A MINPP1 NUP50 GTF2A2 ARL3 NCSTN GAS7 C11orf58 PTBP1 ERCC4 CACNB1 VHL RPS17 TXK CCNT2 MEN1 EIF3A JAK2 TRIM2 MYLK PDCD11 RPS2 USE1 QPRT NUCLEOLIN LRP1 PPP3CC GSS GPT HOXC8 HSPB1 FGG MTOR ZFP36L1 WHRN MAP2K4 TFAP2A WNT3 CHKB FLII BLOC1S2 FER FAM107A PLK1 ERCC5 FAF1 GNPAT ETFB TNK2 MAPRE3 TMPO TP53I3 NEDD4 NCAM2 TPO ATP5F1E PXN PPAT PRPF19 CYP1A1 RERE TBC1D9 LAMC1 SIRT2 SPART CDK9 ATP5MC1 ALDH2 KYNU MED1 USP7 DENND10 CREBBP CDK4 PEX1 ELL IDH3A PAX9 SHMT1 PPM1D RUVBL1 PEX3 NOTCH2 FBN2 TMBIM6 ALDH3A2 DNM1 CHCHD3 TAF1A PIGS TSFM RFC4 PLAUR TGFBRAP1 GRWD1 ALAD GSR CAD EIF3B PITX2 SQSTM1 SARDH NFASC SDS TGFA HDAC11 BET1 NHP2 POLR1B TEP1 CDC25B CLCN7 SRCAP WNT2 CDIPT NOG WDR3 PEX16 MAP3K3 SMARCC2 ITPR3 NME1-NME2 ACSS1 ADCY7 NUP35 MAP3K1 UBR1 GALNT15 HSPA5 RBM39 SCMH1 HNF4A CIT ABAT MED30 NUP37 AATF GAPDH CD2BP2 CP MED14 MED16 PSTPIP1 RPL23A ARG2 PRPF3 RGR EIF3I SEC61G NF1 PTPN1 XRCC6 BAG4 CORO1B STK4 HIPK2 EIF2B2 SDHC RPA3 PPP1R12A SMAD3 ADCY10 MYLK2 RASGRP2 CASR PRKAA1 LAMA5 NHERF1 NAE1 PDCD10 NFKBIA NOP56 CAT PTPRF COMP QDPR SOCS2 CYC1 DUSP4 UBQLN1 PDE10A ORC1 MSH2 MTFMT POLR2J PEX2 RELA PDE8A SDHA KHDRBS1 VBP1 FTSJ1 RXRA RAE1 NUP107 BIRC2 TACC2 MDM2 MPHOSPH10 SOX8 PIGO ASNS CRYAB WNT7A PHYH PMS1 CNGB3 MPDZ MYO6 CALR CACNA1G POLR1C CYBB POLR1D ATP5PF GPAM TSC1 DGKQ EPHB2 PARP1 MAML1 MTMR1 CYBA MYLIP FRS2 RBBP4 MAN2A1 ARHGAP5 NMT1 POLR3A HIF1AN JAG1 MRAS XRCC1 LIN37 OLFM3 NIN DRC4 TAF11 CTPS2 MYOC SPTAN1 LRP5 PMS2 RAB43 TRAF5 BCR AXIN1 ADCY9 HUWE1 KMT2A SIAH1 HOXA1 RPS7 ATRNL1 PPP2CA PEX13 PHKB RFC5 MKS1 RGS2 SLC25A4 TAF13 NDUFA9 ADAM10 ERCC8 HIF1A EYA2 ALDH7A1 PSPH SLC27A2 BCL2L1 RABGGTA PKM RPS25 GTF2H3 COX5B PLPP1 PLSCR1 MED17 NIPSNAP2 RFC3 RECQL ITGB1BP1 SELPLG AK2 DOLPP1 APTX APC MAFF RRN3 NUP42 MRGBP SH2B3 APBA1 EAF1 GIPC1 AIPL1 EXT1 HGS POLR1H MORF4L1 BHMT MED21 DLX2 CLTB RAD51C NR5A1 PRKACA RNMT SNRPD3 MED12 FTH1 COG6 PSAT1 ACOT9 SH3GL2 BAX ACO2 STXBP1 ACADL PHKG2 MNAT1 SEC23A MAP3K7 EIF2B4 RAB3A MPDU1 SMARCE1 NKIRAS1 UGCG SAR1B PPP2R1A ALDOB ARAP3 LEFTY2 GLI2 AP2M1 CCND1 PDIA4 PRKCI KIF2A RHOA GPX4 KCNMA1 GALK1 SIX1 CDK5R1 NUP93 HDAC3 BAIAP3 EIF1AX BRF1 GMPPB SAMHD1 SAP30 PAFAH1B2 THNSL2 GNL2 KCNQ1 CS RPSA RNF25 CHIC2 AKAP13 KIF3B SREBF2 NUP210 BAG6 NELFCD EPS15 RFC2 NT5E TFDP1 XPC RNF144B SSBP2 NDUFV2 NELFA NUB1 ZDHHC17 PIAS1 ALG8 PDE1A TAF9 SYMPK PLA2G4A RASA2 DLAT ARHGEF6 EGFR MTA2 CTNNA1 SERPINB2 DHCR24 GPAA1 EFNA5 PQBP1 GUCY1A2 ATP6V1B2 KPNA1 MYL3 FGF20 DDX39A PGD RPS13 TJP1 RPS27 OGDH PPP1R3C PLRG1 DST EIF5A ASS1 ING3 PRDX6 GRB10 PTEN ING4 ALDH18A1 POLR2A RPS19 RPL4 SEC63 ELOA FBP2 PEX19 ATG13 EIF2B3 KANK2 UPB1 LDB1 TLR2 SPRY2 AGPAT4 MYOD1 WNT5B GORAB RAB35 STRAP CCDC33 DNAJB11 ASCC2 POLD2 RPS6KB1 PGM3 PITRM1 NCF2 GBA1 PLIN2 GNG10 LDHD SVIL MRPL42 DAPK3 PFN4 BBS7 PPM1A IQGAP1 NDUFA12 CYP4F11 PTPN11 POLDIP3 GLIS3 UTP15 GNAS SAP18 MAPKAPK2 ACAT1 BACH1 RSL1D1 EEF1A1 NGDN SUV39H1 ACTN2 TRIB1 PGAM2 YY1 TIPRL OPA1 F11R SP1 RPS20 AURKA CALM2 OGG1 CKM GTF2F2 TADA3 BMP4 CEP76 CCNB1 EIF3C WDR1 RUVBL2 UNG GPR84 PIGT MED31 BANF1 BRCA1 GOT1 VPS72 PHGDH SC5D POLR2L COQ5 MLH1 DYRK1B DARS1 MLXIPL GART UGDH TBCB DCK FLNB DNAJC5 MAOB EIF2S1 PTPRB PML SMARCB1 RCCD1 NT5C2 NCK1 RPL18 CRK VEGFC CZIB SRSF3 HSP90AA1 IKBKG SAE1 MVK FNTB PSMC5 GALNT7 ETS1 P4HB PDE5A MTSS1 PIK3C2A KAT2B PIKFYVE ATP5PB WIPF1 SFRP2 GCC2 VKORC1 PICK1 ERCC3 NOL6 SIPA1L1 GK2 PFKP IDH3B ADH5 PHOSPHO1 SETDB1 LRPAP1 EIF5 MAP2K1 PIPOX CRB1 RAC2 PRKAR1B TRIP6 PTGES2 FGFR2 CCNC CSK ANP32B TLE1 EFNB1 NEB PDHX GLUD1 DGKD AP1M1 HCRTR1 LRP6 TBP LRP8 PLCG2 CDH1 TCF3 AP2A2 ARPC5 CARM1 WNT9A ACVR2A NUP58 MTMR6 CTBP1 XAB2 CHD8 PIP4K2B DDX50 PURA NT5C3A SMO SIN3A PLCB2 GUSB NONO GNPDA1 PMM2 YWHAE POLR3F RPS11 SHC3 CUL9 HGF CD36 SLC25A19 PTK2 GBA2 GSN DIAPH3 UBE2K WBP11 NUP85 MTBP DNAJA3 GTF2E2 YEATS4 TENT5A GNRHR EWSR1 UTP11 NPHP3 EIF2B5 VIPAS39 ABL2 UBA1 SI ACP1 FGF14 RNF31 MAP2 PIK3CG CREB1 CEBPZ CYP11B1 BYSL FGF22 PCDH12 LMO7 AP1B1 SPG21 TAB1 SUFU MED28 ITGB1 DDB1 PKD2 RHEB XPA CA2 B4GALT1 PHF20 BCL7A SYK KIF21A GPD1 ERLIN1 AMY1B SUPT5H FHL2 TNPO1 POLE ASPA GUCY1B1 RAB27A NEXN ADGRL1 AMT ZIC2 HTRA1 RPS27A JPH1 COL1A1 RRP9 RBBP5 CYP1B1 ALG5 DNALI1 FECH LAMB1 TP73 FN1 HSPA9 CSNK1D CHIT1 ITGA2 PRPSAP1 PNLIPRP2
Column: mmc3.xlsx-5_KH_gene_filtered-Human_Gene_Name
Caption: Supplementary material

Genes (1458): ZFYVE9 GTF2B HSPA8 ENKUR PDE6D BCAR1 NUP85 RUVBL1 LSM6 ERCC1 EIF4G1 FGF20 NFKB1 SPRY2 SCO1 POLR3A PPP2CA MINPP1 NUB1 MAP2 HAAO CNGB3 GAA LRP8 GTF2H3 MTRF1L RMND5B ZMYM2 HSP90B1 MTMR9 SAMD3 GUCY1A2 UBTF PPP1R3C HSPD1 RNF31 ARG2 NAF1 NAT10 EIF3J LBP HTRA1 ITCH PRKCI MYH9 RASA2 DLGAP4 NUCB2 PPA1 CYP3A43 EDA ALDH7A1 AASS FHL2 SORD PLCB2 NEB GRK5 ACYP1 CD2BP2 PTGES2 ACTR10 RALBP1 POLB SFRP1 CS PRKAA1 NT5C1B MYO6 NFE2L1 FBXL2 PARD6B AFF4 MYO1E GPD2 SNRPD3 SUPT5H VPS72 ARPC1B PTPN1 CPOX POLR2C CAV1 TSC1 SLC25A21 PDHA1 RPS15A FH ELOC MTR PGAP1 KAT8 CAT NCF2 MRPL34 FER GATA3 TIMM13 SUCLG1 CSNK2A1 NAE1 HNRNPK ETS1 SAFB2 ELP3 BAG1 PLPP1 PRKCD PPP2R1A SUCLA2 RIBC2 ADSS2 NUP210 RRAS2 THBS1 ALDH18A1 SAMD4B NUFIP1 NCOR1 E2F1 RPS8 DBNL USH1G DLAT AK6 MED13 ATN1 PPP6C PDE8A APTX CREB1 CYP11B1 ELP2 RAD23B RAB43 EFNB1 PLRG1 MRPL3 GSTM1 NTM STXBP1 MINK1 MED14 TOMM20 POLR2A PTBP1 UNC119B DNAJC5 MEAF6 DYRK1B ARL3 CTNNB1 NUP43 PPP2R5A TAF5 RPS4X IQGAP1 SAE1 NCS1 TRAP1 SOX8 ERCC4 STRAP PRSS3 MSX1 SIX1 GNA11 WDR3 ADGRL1 CDK7 CASP6 BMP4 GFM1 MAPK8IP1 FEN1 FLII CUL2 UGDH LDB1 MFN2 AKR1B10 PBK APBA1 ASNS JUN GGT7 PHYH VIM RIMBP2 TNNT3 TIMM10 NPM1 ACP1 RUVBL2 CIB1 LDLR NOG MET COP1 NMT1 FADD HIF1AN NOP14 GALE ODC1 SHMT1 USP33 RAB5A POLD3 STK11 JAK2 TRIP13 PGM1 NCAM2 CANX ITGB1 P4HB SPRED1 NUP58 RAD50 EGFR SLC8A3 MED4 WNT9A MAML1 PDPK1 UBE3A DPM1 BHMT PEX12 LTA4H GUCY1B1 TGFB2 CRB1 SAP18 EIF4E SLC1A2 CDH1 INPP5E PRKAG2 TENT5A UPF3B PDLIM1 MED8 HNF4A CRAT RPS16 RNF2 EIF3B ACOT13 GRIA2 POLR2H SLC25A15 TAF1B AKT1 IDH3A ADCY9 TYMS DGKZ TAT TK1 HMGCR PML GALNT7 SLC40A1 SARS1 DNAJB1 PDE4A LAMC1 AK2 ATP5F1A EIF2B3 GALK1 RPS23 MCFD2 KCNJ2 DVL2 RPS3A LMO7 EPC1 UBQLN1 EXT1 ZC3H7A NOP58 PSEN1 ERCC3 TAF1A GORASP2 ETFA MRE11 ACADVL CHIT1 PNP ACVR2A PEX14 GPD1 ABCD3 AGXT2 CBR1 XPC ACADL SMAD5 SNRNP70 ELMOD2 RIPK1 UBE2I GPX7 MTOR BYSL BRIP1 POLR2J SMAD4 TFAP2A SRC PEX11B NGDN IMP4 PIGM NSUN4 SNRPA1 ACSS2 RECQL5 FTH1 SERPINB2 SH3GLB1 NHERF1 RAD9A MAPK8 USP7 EPB41 CSNK1D SUCLG2 PTGS2 NUP42 FKBP8 BBS5 PIGS SMC3 TFCP2 ARFIP2 DRC4 DNAJB11 EIF5 NDUFS8 GLS EIF4A1 DLL4 MPDZ RABAC1 PDCD10 ZDHHC3 ERCC2 MED31 PRPF3 EPHB2 PIGK NSF RAB3A EIF2B4 PIK3CB BCL7A PPOX MAN2A1 TP53I3 AHR PFKP AP2A2 PYCR1 ABI2 B3GALT6 POLD1 CENPA GBA1 RAD51 ACAA2 PRKAR1B NUDT9 ANK2 VPS33B SEH1L CSK AADAT NOP56 KDM5A PLK1 PEX19 EXOC8 UBR5 SYMPK RFC3 AIFM3 ACSS1 MRPL27 COG6 RCL1 NELFB SIPA1L1 GAPDH EAF1 FGF21 NOTCH2 COMP TGFBR2 RNMT RPS12 PSAT1 GARS1 PIK3R4 DDX31 PEX10 MLXIPL PLCD4 ARPC5 NEBL FBN2 POLDIP3 AADAC DAPK3 PAX6 MARK4 CBL NDUFS7 H1-0 FAH MAFF CBS F13A1 WNT3 GLUD1 BIRC2 KYNU DLD MCM7 UBE2K GMPR2 PDK2 HIF1A AGPS IKBKB TMOD1 TOMM70 DHCR24 ACTG2 POLR2G PC ITPR3 DHX37 ERAP1 NUP214 NKIRAS1 SAV1 F8 GSK3B COL1A1 NUP54 SYP GALNT1 EIF3E SLC1A1 ABHD14B YEATS4 RGS13 NLRP2 HEXB PRDX4 MED17 MED21 ARID4B RPL4 ILK MAP2K1 BCLAF1 CRK NDRG1 ARHGDIB DIAPH3 PEBP1 PSMC3 WDR43 APH1A SAMHD1 EPS8 DNAJC25 RHEB TRAF6 NMRK2 DES PTPRM PIGT ATP2A2 LEFTY2 SDS HNRNPAB PRPF6 DDX5 HDAC11 GRIP1 SYN1 NT5C3A EXOC7 AAAS CCNA1 GBA2 PKM DPYD HEATR1 CORO1B SDHAF2 PATL1 GAMT RAB27A TP73 FMR1 GSN MARS1 TIPRL DCK ASS1 CYP4F11 ADORA1 POLR1A KHK AP1B1 COQ5 PDCD6IP RNGTT UPB1 C3 OLFM3 ATP5MC1 STK24 PAH PDGFRB TADA3 ARRB1 POLD2 NDUFS4 NUP153 PAX9 PARD3 PLA2G4A TOP1 CAPN3 MRPL42 UBA1 ACTR6 ALDH3A2 BBS2 RPS11 SHMT2 CDIPT PAFAH1B1 MYO5A SMPD1 RBL1 GALNT2 ARHGAP5 PYGM ASCC2 STX1A PDE3B OGDH RAD18 RPS9 EIF2S2 CCNH IGF1R ALDH3A1 TAF6 SH3BP1 NEDD4 TBC1D9 HPGDS SCLY UBAP2L TOR1A RPS6 ERCC8 ETFB CRTAP GABPB1 PAFAH1B2 TIMM8A BMP7 IGBP1 POLR2B MGAT4A PSPH CASP3 DOLPP1 MYBBP1A TOP2A CDK9 FTCD SMO CBFB RPS24 POLA1 GRB2 RFC4 PABPC1 IDUA GORAB MAPK14 XRCC5 LDHB TRAF7 XPA CA2 MRGBP FGGY ATP5F1C PCK1 ALAD DTNBP1 RYBP LIG4 TARBP2 IRAK4 BAG4 UTP18 MED6 MLF2 BAP1 PIK3R2 MCEE TRAIP LGALS4 PTPRF OPA1 ARID2 GNS SH2B3 PPM1A PCBD1 SNRPB RPL11 TPR TXK QDPR E2F5 FBP2 ALDH9A1 SNRPD1 SMC1A GRWD1 TRAF5 HBZ RNF144B HIPK2 EIF4H GSTZ1 FRS2 GNB1 TBP POLR1C KLC1 RPS6KA3 MRAS CDC25B EXT2 WDR36 HSPH1 TNPO1 RPA2 PIGF ATP5PB PEX1 SCMH1 JMJD4 PURA SARDH PRKCA PHKG2 DDC ALG12 AVPR2 TBCB ATG13 PMS1 ZBTB16 CSDE1 APEX1 SAR1B PHGDH WNT10A SMARCD1 TNK2 PPP4R3A VBP1 RHOA HGS GNPAT POLR3B GTF2H2 SETDB1 NME1-NME2 SLC25A19 ELOB GTF2A2 CKM CDC42BPA ARHGEF4 NIPSNAP2 PSME3 KIF3B PAX3 CLPB DAZAP2 NUP37 PTEN BLOC1S2 MAT1A TAF11 RPL18 GTF2H1 XRCC1 GTF2E1 MAPKAPK2 NUP160 FAF1 SOD1 PAK1 PACSIN1 YY1 NOL6 ARNT TAF13 TAF1 PRKACA UTP15 CAMK1 SIAH1 MTMR6 ADH5 MAX ATP5F1B FZD4 SLC27A2 BIRC5 EIF3F LRPAP1 DOK5 FURIN UNG CMSS1 OCRL AMT CTH SYCP3 XYLT2 RGR LEF1 ATP6V1B2 NDUFV2 DHH UBE2B RPS15 GIPC1 GNAS BCL9 MLH1 RPIA ERLIN1 DDX50 GPSM2 PLCG1 PSMA1 RPS5 RPS13 DYM NDUFA9 AP1M1 PPARGC1A ACTB DUSP4 LSM1 RELA ID2 WRN SELPLG POLR2F HADHB PIK3C3 NIN RASL11B PPP2R5D RPS20 RPS6KB1 CCNB1 CASR BCR NELFA PHKB HDAC1 XAB2 FANCL POLR3C CD36 LMNA MED28 TARDBP PMP22 RGS2 MED25 CDK5R1 HDAC3 SEC62 CCS CARM1 RAC2 KIF2A TACC2 PAK5 ARHGAP1 MTHFR DNAJA3 PDHX SUV39H1 LIPA RPS19 EXO1 SSR4 AURKA CTNNA1 HPD SEC23A SERINC3 ADAM10 HMOX1 RECQL HSD17B12 SMAD7 TGM2 GRK2 AKAP13 SAP30 PTPN4 EIF3I MTBP MNAT1 RABGGTA ANP32B MED27 NUP50 CTTN XRCC6 SNAPC3 CCDC91 TM2D1 CSNK1A1 TSFM GEMIN2 TRIB1 GSS PALS1 SNRNP200 ABCD1 CRADD PRDX6 TPM2 BCL2L1 PIP5K1B EDC3 GMPPB UTP11 LRSAM1 POLR2I TBL3 ERCC5 GPX4 SPART CEBPZ SIRT1 C11orf58 NPHP3 RPL10 DPP6 CLIP1 TBC1D10A NXF1 KAT2B POLA2 MOB1B ACOT9 WBP11 IDS GART TGFBR1 PCCB SMURF2 RAE1 HSPB1 CYP1B1 SLC25A4 SC5D RRN3 SMARCB1 DNM1 GMPPA ENO3 HACD1 PPT1 GGCX SKP1 FTSJ1 CYBB NID1 HSPA5 PKD1 G6PD TCERG1 ING3 PIPOX PGM3 EYA2 EIF2B2 PLCB4 DYNC1H1 F11R RPN2 AXIN1 PNRC2 CLK2 DENND10 PPIF ADHFE1 HIP1 KRIT1 CYP2D6 AHCYL2 SEC63 EIF3K SOS2 ACHE UTP4 RASGRP2 ING4 MSH2 GOT2 POLH POLR3H TUBA1B NFASC LRP5 SMARCA2 DARS1 PDZK1 UMPS RBBP6 BSCL2 PDIA4 STK4 LDHD RERE SUPT16H CCND1 MYLIP TFDP1 RAB35 GABARAP TMBIM6 RAB6B MYL3 HNRNPU KANSL1 HSP90AA1 PIGN PITRM1 NT5C2 EIF1AX BACE2 SCAMP3 GNPDA1 SET COL9A2 POU2F1 PARP1 DBT GPR84 CCNC CTDP1 MIB1 MTA2 DGKD ATP5F1D PEX3 RRP9 LONP1 IDH3G RBBP4 SRSF3 DDB1 ELP1 NCBP2 CHIC2 MKS1 EIF3C PQBP1 PEX5 SIN3A SNX17 BLOC1S6 SQSTM1 MGAT2 MAP3K7 TNNC1 CDC40 PRPF40B RFC2 CD2AP CDC6 ERC1 ALG9 POLR3F AK3 VAPB CACNA1A UBXN1 NFX1 CTRB1 NELFCD AGL SPDYA ALDH1L1 CLCN5 PEX16 LIN54 ABL2 ZIC2 TAB1 ESF1 PMM2 RNF25 STT3A PKD2 NBN TIMM9 ACOT12 SMAP1 BBS7 EIF2S1 HTT RAF1 NUP133 EXTL3 RDX BAX ABAT FOXO1 PRPS1 CYP7B1 MED12 PHAF1 VAV2 BCKDHB QPRT ABHD14A-ACY1 SWAP70 EEF1A1 DDX24 SP1 FAU AIPL1 CAMKK1 FBL DMAP1 RXRA CALM2 FNTA IDH3B USE1 ALG8 GTF2A1 GALNT10 ALG6 NCK1 CDH5 CHURC1-FNTB HLCS UROS NCSTN LAMP2 UBE2N GAS7 ATP5F1E LIG1 PDHB AMFR RPS7 EPS15 ACAT1 MOS TRIP10 AMY1B ACO2 DYRK2 B4GALT1 TEP1 GGT1 PIAS1 CYBA TP53INP1 SPG21 ALDH2 NUP93 RBKS MBD4 HGD SEM1 SMAD3 RPS21 LIN9 MED7 TAF4 RPS27A SLC2A3 SPTAN1 SEC61G MED20 RBM39 CABLES1 CRYAB GAD1 VHL NUMB CEP76 C1QBP RPA3 RPS3 ALDOB FECH AGPAT4 GNAI1 PGGT1B OGG1 SSBP2 NCBP1 GPAM WWTR1 GTF2F1 EIF5A TP53BP2 HYOU1 PIGO LIMK1 SMARCE1 ELAC2 MTFMT ASPA SPI1 SHB ACTL6A MAP3K10 SDHC MAPK1 ADA ARHGEF6 ALG5 MYLK BANF1 EIF2AK3 WIPF1 DLG4 CLTB SRCAP MAPRE3 SNW1 UGCG PIK3C2A POLE FLT1 NAAA SHKBP1 XYLB RPS26 NUP88 AFDN CHEK2 FLNB KANK2 GNL2 RPSA SND1 SRF CHM LIN7A UBOX5 NOL10 RAN PLIN2 GTF2F2 AMPH PTH2R RTN4 MTMR1 FRK KAT5 RFC5 RFC1 MORF4L1 EIF3D EIF2B5 CTPS2 IFT38 ATP5ME TRIP6 VKORC1 KPNA1 ELL KPNA2 CNTN1 ACTN2 CZIB GRN CAMK2B MED24 NONO CACNB1 PFN4 IVD TGFBRAP1 DTYMK ENAH DPAGT1 FGD1 PTPN12 GMNN GRB10 PHKA2 CHEK1 PRPF19 MID1 MED22 SLC35E1 NUCLEOLIN ALG1 DICER1 GCAT MEN1 SOCS2 MED16 KIAA0319 SHC3 MAP2K4 PEX2 NUP107 VIPAS39 DLST PNKP PMVK POLR1D AASDHPPT NDUFA12 ATP5PD HNRNPM PFKFB4 RXFP2 ALKBH8 EIF3G EIF3A ATIC DAO STAT5A HSPA9 CDYL MPHOSPH10 CHD8 POLR2L HPS1 PDCD11 TCF3 NDEL1 PTPRB CHCHD3 AGXT DAB1 HNRNPH2 MVK IMPDH1 CASP8 WNT5B PGD MDM2 MAGI1 MTSS1 SFRP2 MPI DCAF13 GMDS YTHDC1 ENDOG FCER2 GK2 POLR1B ASH2L COX5B SYNGAP1 BRAP BLOC1S5 CTBP1 RPA1 CHKB POM121 ZFP36L1 WDR6 PRPF4 EIF2S3 HSD17B4 LAMB1 FGFR2 RBBP5 LRP6 PTPN11 CYLD PPP1R12A YWHAE SUFU PRKAR2A MYC MED29 MYD88 GSR DKC1 BCAP31 KANSL3 MRPL4 IRS1 POLR2D ATRNL1 GPT MYL12A MMADHC BRCA1 RASA1 THNSL2 GOT1 TSC2 PTK2 SREBF2 CP RANBP2 MAOB GMPS PSTPIP1 RNF4 IMP3 CANT1 FEZ1 AHCY ADK FEM1B NFKBIA DHX9 PRKX FAM107A CASK TCEA1 RPS25 EIF3H BLOC1S1 TBL1Y WDR1 IFNAR1 SYK TOPORS RAB11A FSCN1 PHOSPHO1 NDUFV1 ZDHHC17 PMS2 PICK1 RPS14 PCCA SDHB RAP2A NHP2 SETD2 BRF1 SMARCC2 GPAA1 PEX13 ATF4 CALU OAT ATP5PF CYCS EXOC5 FBXW11 CDK4 ALPL XRCC4 DGKQ TERT DNAJA1 RMDN3 MSH6 ALDH6A1 GPC5 HIBADH YBX1 ELOA HNRNPA1 ACP5 EFNA5 GTF2E2 SDHA TSG101 PRKAB1 PRPSAP1 BET1 RCCD1 PPP2R2C ATP6V0B LUC7L3 SKP2 TJP1 PRMT1 NUP35 WBP2 CIT GNRHR IMMT MPDU1 DNALI1 CYC1 CNOT4 C1S GNG3 PPM1D CDK1 BCAT1 SH3GL2 KARS1 HMGB1 GCC2 NTAN1 ATF2 MED18 PI4KB TMED2 POLR1H WNT7A LDB3 PCDH12 LAMTOR3 IL1R1 PIGU TPO ATR ASF1B DMD RCC2 PXN GCDH SARS2 KRR1
Column: mmc3.xlsx-6_full-ORF_filtered-Human_gene
Caption: Supplementary material

Paper: PMC4528069 (part 4 of 5)
